Paper: PMC8685411 (part 1 of 2)
Source: Rummagene, which extracts columns of genes from supplementary tables. Genes are given as human symbols even where the study used another organism, and not in the table's order.

Column: Table2.XLSX-Sheet1-best_gene
Caption: Click here for additional data file
Genes (133): ABL2, ADGRE5, AEBP2, AFTPH, ANKHD1, ANKRD12, APLF, ARAP2, ARIH2, ASAP1, ASXL1, ATRX, BANP, BCL11B, C1orf50, CAMK1D, CBFA2T2, CBL, CCAR1, CCDC134, CCDC88A, CCDC91, CDKAL1, CEP20, CHST12, CLEC2D, CNIH3, COX5A, CPSF6, CTDP1, DENND1B, DOCK11, DYNC1H1, ELF1, ELF2, EMB, FAM120A, FNDC3B, FOXN2, FUNDC1, GANAB, GATAD2A, GNB1, GNB4, GPBP1, GPBP1L1, GPR137B, GRAMD4, HERC1, HOOK3, HP1BP3, HPS5, IFI16, IFNGR2, IKZF1, ILKAP, ITGAL, ITGAX, KIAA0319L, KIAA1958, KIDINS220, KRABD5, LDLRAD3, LETMD1, LIPA, LOC127814297, LYST, MANBA, MARCHF6, MDM2, MIB1, MKLN1, MRC1, MRPS6, NIPBL, NUP98, PALS2, PAN3, PARP14, PARP8, PCED1B, PGAP1, PHACTR4, PLA2G4A, PLXNC1, PPP1R21, PPP1R7, PRCP, PRRC2C, PSEN1, PSMA7, PTPN1, PTPN12, PTPN22, R3HDM1, RABEP1, RARS1, RBM23, RBM6, RHOBTB3, RHOF, RYK, SAFB, SEC31A, SEMA4B, SETBP1, SETD2, SFMBT2, SLC38A1, SLC41A2, SLCO5A1, SMARCA5, SNX27, SP100, SRBD1, ST8SIA4, STAU2, TAB2, TASOR, TBX21, TFEC, TNIK, TRIP12, TULP4, UBQLN1, UHRF2, USP3, VMP1, VRK1, XYLT1, ZBTB11, ZNF292, ZNFX1

Column: Table2.XLSX-Sheet1-symbol
Caption: Click here for additional data file
Genes (131): ABL2, ADGRE5, AEBP2, AFTPH, ANKHD1, ANKRD12, APLF, ARAP2, ARIH2, ASAP1, ASXL1, ATRX, BANP, BCL11B, C1orf50, CAMK1D, CBFA2T2, CBL, CCAR1, CCDC134, CCDC88A, CCDC91, CDKAL1, CEP20, CHST12, CLEC2D, CNIH3, COX5A, CPSF6, CTDP1, DENND1B, DOCK11, DYNC1H1, ELF1, ELF2, EMB, FAM120A, FNDC3B, FOXN2, FUNDC1, GANAB, GATAD2A, GNB1, GNB4, GPBP1, GPBP1L1, GPR137B, GRAMD4, HERC1, HOOK3, HP1BP3, HPS5, IFI16, IFNGR2, IKZF1, ILKAP, ITGAL, ITGAX, KIAA0319L, KIAA1958, KIDINS220, KRABD5, LDLRAD3, LETMD1, LIPA, LYST, MANBA, MARCHF6, MDM2, MIB1, MKLN1, MRC1, MRPS6, NIPBL, NUP98, PAN3, PARP14, PARP8, PCED1B, PGAP1, PHACTR4, PLA2G4A, PLXNC1, PPP1R21, PPP1R7, PRCP, PRRC2C, PSEN1, PSMA7, PTPN1, PTPN12, PTPN22, R3HDM1, RABEP1, RARS1, RBM23, RBM6, RHOBTB3, RHOF, RYK, SAFB, SEC31A, SEMA4B, SETBP1, SETD2, SFMBT2, SLC38A1, SLC41A2, SLCO5A1, SMARCA5, SNX27, SP100, SRBD1, ST8SIA4, STAU2, TAB2, TASOR, TBX21, TFEC, TNIK, TRIP12, TULP4, UBQLN1, UHRF2, USP3, VMP1, VRK1, XYLT1, ZBTB11, ZNF292, ZNFX1

Column: Table4.XLSX-Sheet1-ensembl
Caption: Click here for additional data file
Genes (1858): A2M, AAAS, AAGAB, AAMP, AASDH, AASDHPPT, ABCA2, ABCA3, ABCD4, ABCG1, ABHD11, ABHD6, ABR, ACAA2, ACADM, ACADVL, ACAP2, ACO1, ACOT8, ACP3, ACP5, ACSF2, ACSL4, ACSS2, ACTB, ACTG1, ACTMAP, ACTR8, ACYP1, ADAM15, ADAM19, ADAM8, ADAM9, ADAP2, ADCY7, ADGRE2, ADGRE5, ADHFE1, ADISSP, ADM, ADNP, ADPGK, ADPRM, ADSL, AEBP2, AFMID, AGAP2, AGAP3, AGAP6, AGFG1, AGO2, AGO3, AGRN, AGTRAP, AHCY, AK9, AKAP9, AKR1B1, AKR1C3, AKR1E2, AKT1, ALAD, ALDH3A2, ALDOA, ALG8, ALKBH2, ALOX15B, AMFR, AMIGO3, AMPD2, AMZ1, ANAPC10, ANAPC7, ANGEL1, ANKMY1, ANKRD10, ANKRD44, ANKRD46, ANKRD49, ANO9, ANP32A, AP2A2, AP2M1, AP3B1, AP4M1, APBA2, APBB2, APOBEC3G, APOBEC3H, APOL1, APOL2, APOO, ARAP2, ARAP3, ARHGAP12, ARHGAP5, ARHGDIB, ARHGEF11, ARID1B, ARID4A, ARIH2, ARL4C, ARL8A, ARMC9, ARRDC3, ARSA, ASB2, ASCC1, ASCC2, ASH2L, ASPM, ASXL1, ATAD3B, ATAT1, ATF1, ATF3, ATF5, ATG4D, ATM, ATP11B, ATP11C, ATP1A1, ATP2A3, ATP5F1B, ATP5PB, ATP5PF, ATP6V0D1, ATP6V0E2, ATP6V1D, ATP6V1H, ATP8B3, ATP8B4, ATRN, ATXN2L, AZI2, AZIN2, B3GALNT1, B4GALT3, BAG5, BAG6, BAIAP2L1, BANK1, BAX, BAZ2B, BCAT1, BCAT2, BCKDK, BCL2L11, BCL2L13, BCL2L14, BCL3, BCL9L, BDP1, BEX3, BID, BIN1, BIRC6, BLOC1S1, BMAL2, BMERB1, BPI, BPNT1, BRI3, BRME1, BROX, BRPF1, BSDC1, BSG, BTN2A2, BTN3A2, BUD23, C12orf43, C15orf62, C18orf54, C19orf25, C1QA, C1QC, C1RL, C1S, C1orf122, C1orf162, C2, C22orf39, C2CD3, C5orf24, C5orf34, C6orf136, C6orf89, CABIN1, CACNB3, CACYBP, CALCOCO1, CAMK1G, CAMK2G, CAMKMT, CAMP, CAMTA1, CAMTA2, CANX, CAPG, CAPN1, CAPN10, CARMIL2, CARS1, CARS2, CASP1, CASP4, CASP8, CAST, CASZ1, CATSPER2, CAVIN1, CBLL1, CBLN3, CBY1, CC2D2B, CCDC106, CCDC12, CCDC137, CCDC146, CCDC18, CCDC25, CCDC66, CCDC69, CCDC88A, CCDC88B, CCL28, CCM2, CCNA2, CCNB1IP1, CCNB2, CCNDBP1, CCNH, CCNL1, CCR5, CCSER2, CCT3, CCT7, CCT8, CD200, CD22, CD274, CD276, CD300LF, CD37, CD44, CD47, CD81, CD82, CDC14A, CDC34, CDC37, CDC6, CDC7, CDCA4, CDCA7L, CDCP1, CDK10, CDK5RAP3, CDK7, CDKN1A, CEACAM21, CENPA, CENPL, CENPO, CENPX, CEP104, CEP162, CEP250, CEP44, CERS2, CFL1, CGGBP1, CHAF1B, CHD1L, CHFR, CHI3L1, CHORDC1, CHPT1, CHRNA10, CHST1, CHST7, CHURC1, CIAO3, CIDEB, CIITA, CIMAP1B, CIRBP, CIRSR, CKS2, CLCN5, CLDN15, CLEC7A, CLIC2, CLIP1, CLMN, CLN5, CLNS1A, CLPX, CLSTN3, CLU, CMC2, CMTM1, CMTM3, CNIH3, CNKSR3, CNN2, CNOT10, CNOT2, CNPY2, CNTROB, COL11A2, COL7A1, COL9A2, COMMD4, COMMD5, COMT, COMTD1, COPS4, COPS8, COPS9, COQ9, CORO1B, CORO1C, CORO7, COX4I1, COX5A, COX7A2, CPEB2, CPNE2, CPSF4, CPT2, CR1, CR1L, CR2, CRACD, CRACR2A, CREB1, CREM, CRIP1, CRTAM, CRYZL1, CSF2RA, CSNK2A1, CSRP1, CSTA, CSTPP1, CTBP1, CTLA4, CTNNB1, CTNND1, CTNS, CTPS1, CTR9, CTSD, CTSH, CTSS, CTU2, CUL1, CUL9, CWC15, CXorf38, CYB5R5, CYBA, CYBC1, CYFIP2, CYP19A1, CYP20A1, CYP27B1, CYREN, CYRIB, CYSLTR2, CYSTM1, CYTH3, CYTIP, DAB2, DAGLB, DALRD3, DAPK1, DAPK3, DAPP1, DBN1, DBNL, DCAF17, DCAF4, DCK, DCTD, DCTN2, DCUN1D5, DDAH2, DDHD1, DDIT4, DDRGK1, DDTL, DDX11, DDX17, DDX23, DDX31, DDX3X, DDX41, DDX46, DDX5, DDX55, DDX6, DECR1, DEDD, DENND1B, DENND2B, DEPDC5, DEPDC7, DERL2, DESI1, DGKA, DGKZ, DGLUCY, DHCR7, DHRS11, DHRS13, DHRS3, DHTKD1, DHX32, DHX58, DIAPH1, DICER1, DLG1, DLG4, DMAC2L, DMXL1, DNA2, DNAH3, DNAJB14, DNAJB6, DNAJC1, DNAJC16, DNAJC21, DNAJC8, DNASE1, DNASE1L3, DNM1L, DOCK10, DOK2, DPP3, DPP7, DPP9, DPY19L3, DPYSL2, DRAM2, DSE, DSN1, DST, DTNA, DTWD2, DTX2, DUOXA1, DUSP1, DUSP22, DUSP5, DYNLT2B, DYRK1A, EBP, ECSIT, ECT2, EDEM1, EDRF1, EED, EEF1AKMT4, EFNA1, EHHADH, EHMT1, EIF2B3, EIF2S3, EIF3F, EIF4A1, EIF4G3, ELL3, ELMO2, ELOA, EML3, EMSY, ENG, ENO2, ENOSF1, ENSA, EPB41L4A, EPHB2, EPN2, EPS15L1, EPS8, EPSTI1, ERAL1, ERCC3, ERGIC1, ERGIC3, ERI2, ERI3, ERICH1, ERMAP, ERRFI1, ERVK3-1, ESPL1, ESS2, EVI2A, EVI2B, EVL, EXO5, EYA3, EZH2, F3, FAABTP, FADS2, FAH, FAIM, FAM117B, FAM120C, FAM193B, FAM228B, FAM32A, FAM50A, FAM76B, FAN1, FANCL, FASTKD4, FBXL3, FBXL6, FBXO22, FBXO32, FBXO44, FBXW11, FCER2, FCHO1, FCSK, FECH, FERMT2, FEZ2, FGD4, FGD6, FGFR1, FHIP1B, FHOD1, FIP1L1, FIRRM, FITM2, FKBP1A, FKBP1B, FKBP8, FLNB, FMN1, FMNL1, FMO5, FMR1, FN1, FNDC3B, FNTA, FOXD4L1, FOXRED1, FRMD4B, FRY, FUT8, FUZ, FXYD2, FXYD5, FXYD6, FYN, FZD3, G3BP2, G6PC3, GAA, GAB1, GABARAPL1, GABPA, GABPB2, GADD45A, GADD45B, GAK, GALM, GALNS, GANAB, GATA2, GBA1, GBP3, GCC2, GCDH, GCH1, GCLC, GCNA, GDI2, GEM, GFOD1, GGA3, GGCT, GGT7, GGTA1, GHDC, GINS4, GIPR, GIT2, GLA, GLB1, GLCE, GLE1, GLIS3, GLMN, GLMP, GLRX, GLYCTK, GLYR1, GM2A, GMPR2, GNA12, GNB2, GNG2, GNPDA1, GNPTG, GOLGA3, GOLGA4, GOLGA8A, GOLGB1, GOLIM4, GOLT1B, GOPC, GPALPP1, GPANK1, GPBP1, GPBP1L1, GPCPD1, GPN1, GPNMB, GPR132, GPR137, GPRIN3, GPS1, GPS2, GPSM3, GRINA, GRK2, GRSF1, GSTK1, GSTP1, GSTT2B, GTF2H1, GTF2H2C, GTF2I, H2AZ1, H2BC11, H2BC4, H3-3B, H3C14, H3C15, H4C8, HACL1, HARS2, HASPIN, HAUS4, HBP1, HCK, HDAC10, HDAC6, HDAC8, HDAC9, HDDC2, HDLBP, HEATR5A, HECTD4, HERC1, HERPUD1, HESX1, HEXD, HIKESHI, HIPK1, HLA-DMB, HLA-DOA, HLA-DPB1, HLA-F, HLTF, HMG20B, HMGB2, HMGCS1, HMGN2, HMGXB3, HNRNPA1L2, HNRNPH1, HNRNPK, HNRNPU, HNRNPUL1, HP1BP3, HPRT1, HPS1, HPS4, HRH4, HS3ST3B1, HSF2, HSF4, HSH2D, HSP90B1, HSPA1A, HSPA8, HSPBAP1, HSPG2, HSPH1, HTATIP2, HUWE1, HYCC1, ICAM4, ICMT, IDO2, IFI35, IFI6, IFIT1, IFNAR2-IL10RB, IFNGR2, IFT172, IFT43, IFT88, IGFBP3, IGHMBP2, IKBKB, IKBKG, IKZF1, IL12RB1, IL15RA, IL1R1, IL1R2, IL1RN, IL6ST, IL7R, ILF2, ILF3, IMMP1L, INAVA, ING3, INO80, INO80E, INPP5B, INTS14, INTS8, IPO4, IQCE, IRF1, IRF3, IRGQ, ISG20L2, IST1, ISY1, ITGA1, ITGA6, ITGA7, ITGAE, ITGAL, ITGB1, ITGB2, ITIH4, ITPRIP, JADE1, JADE2, JAKMIP2, JAML, JMJD4, JMJD8, JTB, KANSL1, KANSL3, KAT6A, KAT8, KCNC4, KCNK5, KCNN1, KCTD12, KCTD21, KDELR1, KDM2A, KDM4C, KDM5A, KDM6A, KDM6B, KIAA1191, KIF13A, KIF24, KIFC3, KIZ, KLC1, KLF6, KLHL28, KLHL6, KMT5A, KNSTRN, KNTC1, KRABD3, KSR1, KXD1, KYAT3, KYNU, L3MBTL1, LAMP3, LAMTOR5, LANCL2, LAPTM5, LARP4, LARP7, LCORL, LCP1, LDLR, LDLRAD4, LENG8, LGALS9, LILRB2, LILRB3, LIMA1, LINS1, LMF2, LMNB1, LMNTD2, LOC102724560, LONRF1, LONRF3, LOXL3, LPCAT4, LPIN1, LPP, LRCH3, LRIF1, LRP1, LRP11, LRRC23, LRRC25, LRRC41, LRRC45, LRRFIP2, LRRK1, LSS, LTA, LTB4R, LUC7L3, LY6E, LYPLA1, LYST, MACF1, MACROD1, MACROH2A1, MAD1L1, MAFF, MAFK, MAGED1, MAN2A2, MAN2C1, MANBAL, MAOA, MAOB, MAP2K2, MAP2K3, MAP2K5, MAP3K11, MAP3K13, MAP3K6, MAP4K2, MAP4K4, MAPK7, MAPKAP1, MAPRE2, MAPRE3, MARCKS, MARCKSL1, MARK2, MARS1, MARVELD2, MAT2A, MAT2B, MATR3, MAZ, MBD5, MBNL1, MCCC1, MCM3AP, MCM8, MCOLN2, MCU, MDFIC, MDK, MDN1, MEAK7, MED10, MED12, MED18, MED30, MED6, MEGF6, MEMO1, MEN1, METTL21A, METTL3, METTL6, MGAT1, MGAT4A, MGRN1, MGST1, MIA3, MIB2, MICAL3, MICALL1, MIER3, MIGA2, MIIP, MKLN1, MKNK1, MKRN1, MLST8, MLXIP, MLXIPL, MMP17, MMP25, MMS19, MNMIP1, MOCS2, MOGS, MORF4L1, MOSPD3, MPEG1, MPG, MPHOSPH8, MPHOSPH9, MPRIP, MPST, MPV17, MPZL3, MR1, MRAS, MRC2, MRFAP1L2, MRM3, MRNIP, MRPL10, MRPL2, MRPL35, MRPL42, MRPL43, MRPL45, MRPL49, MRPL51, MRPL55, MRPS34, MRPS6, MRTFA, MRTO4, MSANTD3, MSH5, MSI2, MTCH1, MTCH2, MTFMT, MTFR1, MTMR14, MTRES1, MTREX, MTRF1, MTRR, MTSS1, MTX3, MUC1, MVB12A, MVD, MVP, MX1, MXD4, MYADM, MYBBP1A, MYBPC3, MYBPH, MYCBP2, MYL6B, MYLIP, MYNN, MYO18A, MYO1B, MZT2A, N4BP2, N4BP2L1, NAA10, NAA15, NAA16, NAB2, NADK, NADSYN1, NAP1L1, NAPA, NAT9, NAXD, NAXE, NCAPD3, NCBP2, NCK2, NCKAP5L, NCOA1, NCOR2, NCSTN, NDC1, NDE1, NDEL1, NDFIP2, NDP, NDUFA12, NDUFA13, NDUFAF1, NDUFAF5, NDUFB5, NDUFC1, NDUFS3, NDUFS7, NDUFS8, NEDD4L, NEDD9, NEFH, NEK6, NETO2, NEU3, NEURL4, NFKB1, NFKBIA, NFU1, NFYC, NIPA1, NIPSNAP3A, NKIRAS2, NLN, NLRP2, NME2, NME3, NMNAT3, NMT2, NOL3, NOP53, NOTCH3, NPC1, NPC2, NPIPA9, NPIPB4, NPRL3, NPTN, NR2C2AP, NRBP2, NREP, NRF1, NRGN, NSF, NSUN2, NSUN4, NSUN5, NT5C3A, NTAN1, NUB1, NUDT14, NUP107, NUP155, NUP214, NUP85, NUSAP1, OAS2, OAS3, OCIAD1, ODF2, ODR4, OGA, OGFOD2, OGG1, OPA1, OPHN1, ORC1, OS9, OSBPL5, OSBPL9, OXNAD1, OXR1, OXSM, P2RX1, P2RX4, P2RX5, P4HA1, P4HA2, P4HB, PABPC1L, PAIP2, PALB2, PALLD, PANK4, PAQR5, PARK7, PARP10, PARP3, PATZ1, PAX8, PBRM1, PCBP2, PCGF1, PCID2, PCM1, PCNP, PCNX2, PDCD1LG2, PDCD2, PDE4DIP, PDE6B, PDGFRB, PDGFRL, PDHA1, PDIA5, PDLIM7, PDP2, PDPK1, PDXDC1, PDXK, PEA15, PEAK1, PELO, PELP1, PEX1, PFDN4, PGAP1, PGAP2, PGM2L1, PGPEP1, PHACTR2, PHF1, PHF10, PHF19, PHF8, PHLDA1, PHLDB1, PHTF1, PHYH, PIGG, PIGN, PIGT, PIK3C3, PIK3R2, PIP5K1A, PIP5K1C, PITPNA, PITPNC1, PITPNM1, PITPNM2, PKD1, PKIB, PKM, PKN2, PLA2G4C, PLA2G7, PLAGL1, PLAUR, PLCB1, PLCG1, PLCG2, PLD2, PLD3, PLGLB1, PLOD3, PLPBP, PLPP5, PLSCR3, PLXNB2, PLXND1, PMM2, PNKP, POC1B, PODXL, POLA2, POLB, POLD1, POLE3, POLI, POLR1E, POLRMT, POM121C, POMT2, POR, POT1, POU2F1, POU2F2, PPA2, PPAN, PPDPF, PPHLN1, PPIE, PPP1CA, PPP1CC, PPP1R12A, PPP1R12B, PPP1R3F, PPP1R7, PPP2R2A, PPP2R5C, PPP4R2, PPP4R3A, PPP5C, PPP6R3, PPT2, PRDM15, PRDM8, PRELID1, PREPL, PREX1, PRKAR1B, PRKCB, PRKN, PRMT2IP, PRORP, PROSER2, PRP4K, PRPSAP2, PRR5, PRRC2A, PRSS36, PRXL2A, PRXL2B, PSEN2, PSMC5, PSMD1, PSMD11, PSMD13, PSME2, PSME3, PTBP2, PTER, PTGS1, PTPA, PTPN12, PTPN2, PTPN22, PTPN23, PTPN6, PTPN7, PTPRO, PTRH1, PTRH2, PTTG1, PUM2, PUS10, PUSL1, PXN, PXYLP1, QTMAN, R3HDM1, RAB13, RAB27A, RAB28, RAB2B, RAB31, RAB34, RAB5IF, RAB8B, RABEPK, RABGAP1, RABGAP1L, RABL2B, RAC2, RACGAP1, RACK1, RAD51B, RAD51C, RAD54B, RALB, RALGDS, RALY, RAN, RANBP1, RANBP10, RANGRF, RAP1GAP2, RAP2C, RARS1, RASGRP3, RASL10A, RASSF1, RASSF4, RBBP7, RBFOX2, RBIS, RBM26, RBM39, RBM6, RBMS1, RBMXL1, RCC1, RDH10, RDH11, RDH13, RDX, RECQL5, REEP5, RELB, RELL1, RELL2, REPIN1, RETSAT, REXO2, RFLNB, RFNG, RFTN1, RFXANK, RGL2, RGS1, RGS16, RGS19, RGS2, RGS3, RHBDD2, RHNO1, RHOC, RHOH, RIDA, RIN2, RIOX2, RMC1, RMND1, RNASEH2C, RNASEK, RNF114, RNF181, RNF216, RNF25, RNF31, RNF38, RNFT1, RNH1, RNPC3, ROGDI, RPA3, RPAP3, RPH3AL, RPL12, RPL13, RPL14, RPL15, RPL23, RPL26L1, RPL27, RPL28, RPL3, RPL37A, RPL38, RPL4, RPN2, RPS11, RPS16, RPS17, RPS18, RPS23, RPS25, RPS3, RPS5, RPS6KA5, RPS6KC1, RPS9, RPTOR, RPUSD3, RRAS2, RRP12, RSAD1, RSF1, RSPRY1, RSRC1, RTN2, RTN3, RTN4RL2, RUFY2, RUNX3, RUVBL2, RXYLT1, RYR1, S100A13, S100A4, SACM1L, SAE1, SAMD10, SAMD4B, SAMD9L, SAMHD1, SAMSN1, SAP130, SAP30BP, SAR1A, SARAF, SARNP, SART1, SASS6, SAT2, SAXO6, SCAF11, SCAI, SCYL1, SDCBP, SDCBP2, SDF4, SDHA, SDHAF2, SDHAF3, SEC14L1, SEC14L2, SEC31A, SEC61A2, SECISBP2, SELENOO, SELPLG, SEMA4A, SEMA4B, SEMA4C, SENP5, SERINC2, SERPINB8, SERPING1, SETD2, SETDB2, SF3A2, SFN, SFXN3, SGK3, SGO2, SGSH, SH2D2A, SH3BP2, SHC1, SHISA5, SHMT2, SHROOM4, SIGLEC1, SIGLEC15, SIGLEC7, SIL1, SIN3B, SINHCAF, SIPA1, SIRPB1, SIX1, SIX5, SKP1, SKP2, SLA, SLAMF7, SLC12A6, SLC12A8, SLC16A1, SLC19A1, SLC19A2, SLC22A23, SLC25A22, SLC25A25, SLC25A39, SLC30A7, SLC35A2, SLC35A5, SLC35E1, SLC35E3, SLC35H1, SLC37A2, SLC37A3, SLC37A4, SLC38A12, SLC38A5, SLC38A7, SLC39A11, SLC39A14, SLC41A3, SLC44A1, SLC45A3, SLC49A3, SLC4A2, SLC50A1, SLC52A2, SLC66A2, SLC66A3, SLC7A2, SLC7A7, SLC9A6, SLC9B2, SLCO3A1, SLCO4A1, SLIRP, SLMAP, SLTM, SMAD4, SMARCB1, SMARCD1, SMC2, SMC4, SMG9, SMIM20, SMIM29, SMIM7, SMURF1, SNRNP25, SNRNP27, SNX10, SNX11, SNX12, SNX13, SNX17, SNX22, SNX5, SOCS2, SORBS3, SOX12, SOX13, SPACA6, SPATA24, SPATS2L, SPCS3, SPEF2, SPG11, SPG21, SPHK2, SPIDR, SPMIP1, SPMIP4, SPOCD1, SPTAN1, SRA1, SRRD, SRRM1, SS18, SS18L2, SSB, SSBP2, SSR3, SSR4, ST3GAL1, ST3GAL4, ST3GAL6, ST6GALNAC4, ST6GALNAC6, ST7, ST8SIA4, STAG2, STAP2, STARD3, STAT3, STAU2, STIL, STK25, STK26, STK32C, STK36, STK4, STK40, STN1, STT3A, STT3B, STX5, SUCLA2, SUFU, SUGT1, SUN1, SUN2, SUPT5H, SURF4, SUSD1, SUZ12, SYCP3, SYMPK, SYNRG, SYVN1, TAB2, TACC1, TAF1, TAF5L, TAF6, TANGO2, TANK, TAPBPL, TAS2R3, TATDN1, TBC1D16, TBC1D24, TBC1D5, TBL3, TBP, TBX19, TCEA2, TCEAL1, TCF12, TCF25, TCF3, TCOF1, TCP1, TCP11L1, TCTN3, TDG, TDP1, TDRD9, TEDC1, TENT2, TEPSIN, TERF1, TEX22, TEX261, TFPI, TFPT, TGFB1, TGFBR1, TGIF2-RAB5IF, THEM4, THOC2, TIMM50, TIPIN, TIRAP, TJAP1, TLK2, TLR1, TLR4, TM2D1, TM2D3, TM4SF1, TM6SF1, TM9SF1, TM9SF2, TMA7, TMC6, TMC8, TMEM106C, TMEM107, TMEM120B, TMEM131, TMEM143, TMEM144, TMEM147, TMEM205, TMEM208, TMEM209, TMEM214, TMEM219, TMEM245, TMEM250, TMEM258, TMEM260, TMEM268, TMEM41A, TMEM45A, TMEM63B, TMEM79, TMEM86A, TMEM87B, TMEM94, TMTC2, TMUB1, TMX3, TNFRSF11B, TNFRSF12A, TNFRSF14, TNFRSF9, TNFSF12, TNIP2, TNK2, TNKS2, TOMM7, TP53I11, TPK1, TPM2, TPM4, TPX2, TRAF3IP2, TRAFD1, TRANK1, TRAPPC10, TRAPPC12, TRAPPC2, TRAPPC2L, TRAPPC5, TRIL, TRIM24, TRIM3, TRIM32, TRIM66, TRIM69, TRIM8, TRIP10, TRIP11, TRIP12, TRMT10B, TRMT6, TRNT1, TRPM4, TRPS1, TRPT1, TRRAP, TSC2, TSC22D3, TSEN2, TSGA10, TSN, TSPAN14, TSPAN3, TTC23, TTC3, TTC39C, TTC9C, TTI2, TTLL3, TTLL5, TUBA1B, TUBA8, TUBB6, TUFM, TULP4, TUT7, TVP23A, TWNK, TWSG1, TXNDC15, TXNRD1, TYK2, TYMP, TYROBP, UBA1, UBA52, UBALD1, UBE2A, UBE2E1, UBE2F, UBE2J2, UBE2Q2, UBE3A, UBP1, UBR5, UBXN6, UGGT1, UHRF2, ULK3, UNC119, UPF1, UPK3B, UQCRC1, UROS, USB1, USE1, USF1, USP14, USP19, USP5, UTP4, UXT, VARS2, VASH1, VAV1, VAV2, VEZT, VGLL4, VIM, VNN1, VOPP1, VPS11, VPS13D, VPS39, VPS41, VPS53, VRK2, VRK3, VSIG10, VTI1A, VTN, VWA8, VWCE, WASHC4, WBP2, WDR11, WDR19, WDR20, WDR25, WDR47, WDR48, WDR55, WDR6, WDR74, WEE1, WHAMM, WIPI1, WRN, WSB2, WTAP, WWP1, XAF1, XIAP, XPC, XPO1, XPO5, XPO6, XRN1, XRRA1, YBX1, YME1L1, YPEL4, YPEL5, YTHDF2, YWHAB, YWHAZ, YY1AP1, ZBED1, ZBTB10, ZBTB20, ZBTB32, ZBTB38, ZBTB39, ZBTB46, ZCCHC24, ZEB1, ZFP1, ZFP90, ZGPAT, ZHX1-C8orf76, ZMIZ1, ZMYM1, ZMYM3, ZMYM6, ZMYND8, ZNF124, ZNF140, ZNF142, ZNF143, ZNF160, ZNF169, ZNF18, ZNF180, ZNF185, ZNF200, ZNF226, ZNF251, ZNF268, ZNF283, ZNF341, ZNF343, ZNF358, ZNF44, ZNF484, ZNF510, ZNF512, ZNF513, ZNF514, ZNF548, ZNF557, ZNF564, ZNF585A, ZNF594, ZNF600, ZNF652, ZNF655, ZNF664, ZNF672, ZNF69, ZNF691, ZNF696, ZNF706, ZNF707, ZNF780A, ZNF780B, ZNF839, ZNF875, ZNF93, ZNFX1, ZNG1E, ZNG1F, ZSCAN25, ZSWIM8, ZWINT
